Gene lists read by software from the paper's tables and supplementary files (Rummagene). Names were converted to human gene symbols, whatever the organism studied; row order is not kept.

Genes (12): ACSL4 APP FBXO7 GPX4 GSS IREB2 MAPT PARK7 PINK1 PRKN SLC40A1 SNCA
Column: v1.xml-Table_1-Gene

Paper: PMC6832799
